Paper: PMC6823594 (part 1 of 3)
Gene lists read by software from the paper's tables and supplementary files (Rummagene). Names were converted to human gene symbols, whatever the organism studied; row order is not kept.

Column: Table_8.xlsx-Sheet0-Supplement_Table_8_Accompanying_data_to_Figure_7
Caption: and THRB were unique nodal points in the alb-SREBP-1c overrepresented data (Figure 8 and **Supplementary Table S8**)  Click here for additional data file
Genes (752): AADAC, ABAT, ABCA6, ABCB11, ABCB6, ABCB8, ABCD2, ABCD3, ACAA1, ACAA2, ACACA, ACADL, ACADM, ACADS, ACADVL, ACAT1, ACAT2, ACLY, ACO1, ACO2, ACOT1, ACOT11, ACOT2, ACOT4, ACOT8, ACOX1, ACP2, ACSF2, ACSF3, ACSL1, ACSL3, ACSL4, ACSL5, ACSL6, ACSM5, ACSS2, ACTA1, ACTA2, ACTB, ACTN1, ACTN4, ADH1C, ADH5, AGMAT, AGPAT2, AGPAT3, AGXT, AHCY, AHSG, AK3, AK4, AKR1C4, ALB, ALDH1A1, ALDH1B1, ALDH2, ALDH3A2, ALDH4A1, ALDH9A1, ALDOA, ALDOB, AMBP, ANXA2, ANXA3, ANXA4, ANXA6, ANXA7, AP1B1, AP2M1, AP3B1, APOA1, APOA2, APOB, APOE, APOM, AQP8, AQP9, ARF1, ARF4, ARG1, ARHGDIA, ARL6IP1, ARPC1B, ARPC2, ASL, ASS1, ATL3, ATP1A1, ATP1A2, ATP2A2, ATP5F1A, ATP5F1B, ATP5F1C, ATP5MF, ATP5PB, ATP5PD, ATP5PF, ATP5PO, ATPAF2, BAAT, BAK1, BCAP31, BCKDK, BCL2L1, BCL2L13, BDH1, BHMT, BNIP3, BSG, C1QB, C3, C8A, C9, CA3, CALU, CAND1, CAP1, CAPNS1, CAPZB, CAT, CCS, CCT3, CCT6A, CCT7, CD36, CD47, CD81, CD82, CDC34, CDH2, CDK5RAP3, CDS2, CEL, CELSR3, CENPE, CES1, CES3, CFH, CFI, CISD1, CKM, CKMT2, CLIC4, CLPP, CLU, CMBL, CNN3, COL6A1, COL6A2, COMT, COPB1, COQ3, COQ4, COQ5, COQ6, COQ8A, COX15, COX4I1, COX5A, COX7A2, COX7B, COXFA4, CP, CPOX, CPS1, CPT1A, CPT2, CRAT, CROT, CRP, CS, CSAD, CSNK1A1, CSTB, CTH, CTNNB1, CTSB, CTSD, CTSF, CTSH, CTSS, CTSV, CXADR, CYB5A, CYB5B, CYCS, CYP17A1, CYP1A2, CYP27A1, CYP2B6, CYP2C8, CYP2E1, CYP2F1, CYP39A1, CYP3A5, CYP3A7, CYP4A11, CYP4A22, CYP4F12, CYP4F2, CYP51A1, CYP7A1, CYP7B1, CYP8B1, DAD1, DARS1, DBI, DBT, DCN, DDAH1, DDX3X, DECR1, DECR2, DHCR24, DHCR7, DHRS1, DIO1, DLAT, DLD, DLG1, DLST, DMAC2L, DNAJA2, DNAJA3, DNAJB11, DNAJC11, DNAJC19, DNAJC3, DNM1L, DNM2, DPP4, DSTN, DTYMK, EBP, ECH1, ECHS1, ECI1, ECI2, EEF1A1, EGFR, EHHADH, EIF3E, EIF4A1, EIF5, ELOVL1, ELOVL5, ENDOG, ENO3, ENPEP, EPHX1, ERO1A, ESD, ESRRB, ETFA, ETFDH, ETHE1, FABP1, FABP2, FABP5, FADS1, FADS2, FAH, FAM162A, FASN, FBP1, FDFT1, FDPS, FDXR, FERMT2, FGA, FGB, FGG, FH, FLAD1, FLNB, FMO1, FN1, FTCD, FTH1, FTL, FUCA1, FXN, G6PC1, G6PD, GAK, GAPDH, GATM, GBA1, GC, GCH1, GCLM, GDI1, GDI2, GFM1, GLB1, GLO1, GLS, GLS2, GLUD1, GLUL, GNA13, GNAI2, GNMT, GNPAT, GOT1, GOT2, GPAM, GPD1, GPD1L, GPD2, GPI, GPT, GPX1, GPX3, GRB2, GRHPR, GRPEL1, GRSF1, GSR, GSTA3, GSTA5, GSTK1, GSTM5, GSTP1, GSTZ1, H6PD, HACD3, HACL1, HADH, HADHA, HADHB, HAL, HDLBP, HEBP1, HLA-A, HM13, HMGCL, HMGCS2, HNRNPK, HP, HPD, HPX, HRAS, HSD11B1, HSD17B10, HSD17B11, HSD17B4, HSD3B1, HSD3B7, HSP90AA1, HSP90AB1, HSP90B1, HSPA13, HSPA1L, HSPA4, HSPA5, HSPA8, HSPD1, HSPE1, HTATIP2, HYAL1, HYOU1, IDE, IDH1, IDH2, IDH3A, IDH3G, IDI1, IFI30, IFITM3, IL4I1, ILK, IMMT, INMT, INSR, ISCU, ISG15, ITGA1, ITGAV, IVD, JUP, KCNMA1, KHK, KNG1, KPNB1, KRT18, KRT6B, KRT8, KYAT3, LAMP2, LASP1, LDHA, LGALS3BP, LIMA1, LIPA, LMAN2, LPCAT3, LPP, LSS, LYPLA1, LYZ, MAN2A1, MANBA, MANF, MAOB, MAP2K2, MAT1A, MAVS, MBL2, MCAT, MDH1, MDH2, ME1, MFN1, MFN2, MGLL, MGST1, MGST3, MIF, MLYCD, MOGS, MPO, MPV17L, MRPL1, MRPL10, MRPL12, MRPL14, MRPL15, MRPL16, MRPL18, MRPL2, MRPL38, MRPL39, MRPL45, MRPL46, MRPL47, MRPL55, MRPS14, MRPS18A, MRPS18B, MRPS2, MRPS22, MRPS25, MRPS30, MRPS7, MSMO1, MT-CO1, MT-CO2, MT-CO3, MT-CYB, MT-ND5, MTCH2, MTDH, MTTP, MVP, MYH14, MYH9, MYL1, MYO1C, NAGS, NCEH1, NDRG1, NDRG2, NDUFA1, NDUFA12, NDUFA5, NDUFA7, NDUFA8, NDUFA9, NDUFAF1, NDUFAF2, NDUFAF4, NDUFB5, NDUFB9, NDUFC2, NDUFS1, NDUFS3, NDUFS6, NDUFS8, NDUFV2, NFS1, NINJ1, NLRX1, NPC1, NPC2, NPHP4, NSDHL, NSF, NUCLEOLIN, NUDT7, OAT, OGDH, OPA1, OTC, OXA1L, P2RX4, P4HB, PA2G4, PACSIN2, PAH, PAICS, PAPSS2, PAQR9, PARK7, PARVA, PBLD, PC, PCBP1, PCCA, PCCB, PCK1, PCYOX1, PCYT1A, PCYT2, PDCD6IP, PDHA1, PDHB, PDHX, PDIA3, PDIA4, PDIA5, PDIA6, PDK1, PDK2, PDLIM1, PDLIM5, PDZK1, PEX11A, PEX2, PEX6, PF4, PFN1, PGAM1, PGK1, PGM1, PHLDA1, PHYH, PIPOX, PKLR, PLG, PLIN3, PLPBP, PLS3, PLSCR1, PLXNB2, PMPCA, PMVK, PNLIP, PON1, POR, PPA1, PPIB, PPID, PPT1, PRCP, PRDX1, PRDX2, PRDX3, PRDX5, PRDX6, PRG2, PRSS2, PSAP, PSEN1, PSMA1, PSMA2, PSMA7, PSMB1, PSMC2, PSMD13, PSMD2, PSME1, PTPN6, PTPRS, PURA, PXMP2, PXMP4, PYGL, QDPR, RAB7A, RAB8A, RAB9A, RAC1, RACK1, RAN, RAP2B, RBP4, RDH11, RETSAT, RGN, RHOA, RHOB, RHOT1, RHOT2, RNASET2, RPL10, RPL12, RPL18, RPL5, RPL7, RPLP0, RPN1, RPN2, RPS12, RPS16, RPS18, RPS19, RPS20, RPS24, RPS25, RPS26, RPS27L, RPS28, RPS3, RPS5, RPSA, RTN4, SAMM50, SAR1A, SARDH, SC5D, SCARB1, SCARB2, SCD, SCO1, SCO2, SCP2, SCPEP1, SDHA, SDHB, SDHC, SDHD, SEC11A, SEC23A, SEC61A1, SEC61B, SEC62, SEL1L, SELENBP1, SERPINA1, SERPINA3, SERPINC1, SERPIND1, SERPING1, SERPINH1, SGPL1, SIRT3, SIRT5, SKP2, SLC10A1, SLC16A1, SLC16A2, SLC22A25, SLC25A12, SLC25A13, SLC25A15, SLC25A20, SLC25A22, SLC25A23, SLC25A24, SLC25A25, SLC25A32, SLC25A4, SLC27A2, SLC27A4, SLC27A5, SLC29A1, SLC2A2, SLC37A3, SLC39A14, SLC4A4, SLCO1B3, SLCO2B1, SMPD1, SOD1, SOD2, SORD, SPCS2, SQOR, SRSF3, SSBP1, STARD5, STAT3, STBD1, STIM1, STOM, SUCLA2, SUCLG1, SUCLG2, SUOX, TAGLN2, TALDO1, TANK, TDO2, TF, TFAM, TGM2, THRSP, TIMM22, TIMM23, TIMM44, TIMM50, TIMM8A, TIMM9, TKT, TLN1, TM7SF2, TMED2, TMEM120A, TMEM43, TMEM97, TOMM22, TOMM40, TPI1, TPM3, TPP1, TRAP1, TSPO, TTN, TUBA4A, TUBB, TUFM, TXN, TXN2, TXNRD1, TXNRD2, TXNRD3, UBA1, UGDH, UGT1A1, UGT1A3, UGT1A6, UGT2B28, UQCR10, UQCRC1, UQCRC2, UQCRFS1, UQCRHL, UQCRQ, VAMP8, VAPA, VCL, VCP, VDAC1, VDAC3, VIM, VMP1, VNN1, XDH, YBX1, YWHAE, YWHAG

Column: Table_10.xlsx-Analysis_Ready_Molecules-Symbol
Caption: and the quantity of peroxisomes as the downstream function with the highest p-value (2.82E-07) (**Supplementary Table S10**)  Click here for additional data file
Genes (344): ABCD2, ACOT12, ACOT2, ACOT4, ACOT9, ACP6, ACSS2, ACY3, AFG1L, AGMO, AGPAT3, AGXT, AK2, AKAP1, AMDHD1, AMY2A, ANKFY1, ANO10, ANPEP, AP3B1, ARG1, ARL1, ARL8A, ARSA, ARSB, ASS1, ATP13A1, BCL2L1, BCLAF1, BGN, BHMT, BZW1, C8A, CDK5RAP3, CELA1, CELSR3, CENPE, CHCHD1, CHIA, CKMT2, CLCC1, CNP, COA7, COL6A2, COPA, COPB1, COPB2, COX20, CPOX, CPQ, CPT1A, CREG1, CRELD2, CTBS, CTNNA2, CTSA, CTSC, CTSH, CTSZ, CWC22, CXADR, CYBC1, CYP2S1, DARS2, DCAF11, DCAF8, DDB1, DDO, DDX1, DDX25, DGUOK, DHRS4, DMAC2L, DNASE2, DPP7, EARS2, EEF1A1, EIF3A, EIF4E, EIF5, ELOVL5, EMC3, EMC4, ENPP4, EPDR1, ERMP1, ETF1, ETFRF1, ETNPPL, FABP2, FADS2, FARS2, FDXR, FHIT, FMO3, FRRS1, FTL, FUCA1, FUNDC2, G6PC1, G6PD, GAA, GALNS, GGH, GLA, GLB1, GM2A, GPX4, GUF1, GUSB, GYS2, H2AC20, HAO2, HDLBP, HEBP1, HGD, HNRNPF, HNRNPK, HPD, HRAS, IAH1, IDE, INF2, ISG15, ITGAV, KCNMA1, KRT1, KRT13, KRT17, KRT18, KRT5, KRT6B, KRT72, KRT73, KRT76, KRT79, KRT8, LYZ, MAN2B2, MANBA, MAVS, MCU, MGLL, MIA3, MICOS10, MIGA2, MIMS2, MIX23, MOGS, MRPL13, MRPL4, MRPL45, MRPL47, MRPL55, MRPS35, MTIF3, MTRR, MVP, NAGA, NDUFAF6, NEU1, NHLRC3, NLN, NPHP4, NUCLEOLIN, NUDT8, NUFIP1, NUS1, NUTF2, OAT, OPLAH, ORMDL2, OS9, OSTC, OXNAD1, PAICS, PAOX, PARL, PCBD2, PCYT1A, PDK2, PDXK, PECR, PEX1, PEX11A, PEX12, PEX19, PEX2, PEX26, PEX6, PEX7, PGGHG, PIGS, PITPNA, PITPNB, PLA2G15, PLBD2, PLD3, PLIN3, PLPBP, PLSCR1, PPT1, PPT2, PRCP, PRDX1, PRELP, PRG2, PRORP, PSAP, PSMA1, PSMD13, PTTG1IP, PYROXD2, RAB4A, RAB5A, RAB9B, RACK1, RALA, RER1, REXO2, RNASET2, RPL10, RPL10A, RPL11, RPL12, RPL13, RPL13A, RPL14, RPL17, RPL18A, RPL21, RPL22, RPL23, RPL24, RPL26, RPL27, RPL27A, RPL28, RPL3, RPL30, RPL31, RPL35, RPL35A, RPL37A, RPL38, RPL4, RPL5, RPL6, RPL7, RPL7A, RPL8, RPL9, RPLP0, RPLP2, RPS10, RPS12, RPS13, RPS15, RPS15A, RPS16, RPS17, RPS18, RPS19, RPS2, RPS20, RPS23, RPS24, RPS25, RPS26, RPS27L, RPS28, RPS3, RPS4Y1, RPS5, RPS6, RPS7, RPS8, RPS9, RPSA, RTN3, SARDH, SARS2, SCD, SCO2, SCPEP1, SEC31B, SEC61G, SEC63, SELENOW, SERPINF1, SET, SGPL1, SIAE, SKP2, SLC14A2, SLC25A4, SLC25A51, SLC26A11, SLC7A2, SMPDL3A, SNAP23, SNAP29, SND1, SNRPD1, SNTB2, SPCS1, SPTAN1, SPTBN1, SRSF1, SRSF3, SRSF6, STARD10, STARD5, STX8, SUOX, SYNJ2, TACO1, TALDO1, TANK, TBCEL, TECR, THRSP, TIMM8B, TKT, TMEM109, TMEM214, TMEM256, TMEM97, TOMM70, TONSL, TPT1, TRAM1, TRIM41, TRMU, TXN2, TXNDC16, TXNRD1, UBE2L3, VIM, VNN1, VPS35, YBX1, YKT6, ZPR1

Column: Table_4.xlsx-Upstream_Regulators-Upstream_Regulators
Caption: All identified proteins from peroxisomal fractions (**Supplementary Table S4**)  Click here for additional data file
Genes (581): ABCA1, ABCB6, ABCB7, ABCC8, ABCD1, ACACA, ACLY, ACO1, ACOX1, ACSL3, ACTA2, ACTC1, ADCYAP1, ADIPOQ, ADIPOR1, ADORA2A, ADRB2, AGPAT2, AGT, AGTR1, AHR, AIFM1, AK1, AKT1, AKT3, ALDH1A1, ALDH2, ALDH3A2, ALKBH1, ALKBH5, AMFR, ANGPT2, ANPEP, APBB1, APH1A, APOA1, APOA2, APOA4, APOB, APOE, APP, AQP1, AR, ARHGEF12, ARID5B, ARNT, ASAH1, ASXL1, ASXL2, ATF4, ATF6, ATIC, ATP1A2, ATP2A1, ATP7B, BCAP31, BCAR3, BCKDK, BCO1, BCO2, BDNF, BID, BMP6, BRD2, BRD3, BTRC, C1QL3, C1QTNF3, CA4, CALCA, CAPN3, CARHSP1, CARM1, CASQ2, CBL, CCDC3, CCND1, CD28, CD36, CD38, CDH1, CEBPA, CEBPB, CERS3, CERS4, CETP, CFTR, CHCHD4, CIDEC, CLCN5, CLDN7, CLOCK, COL6A1, COMMD1, CPT1C, CR1L, CREB1, CREB3L3, CREBBP, CRH, CRTC2, CRTC3, CSF1, CSHL1, CSRP3, CST5, CSTF2, CTNNAL1, CTNNB1, CTNND1, CTSB, CTSD, CTSG, CUL4B, CYB5R4, CYP19A1, CYP1A1, CYP27A1, CYP2E1, CYP3A4, CYP51A1, CYP7A1, CYTH1, CYTH3, DAP3, DBI, DCX, DDIT3, DES, DGAT2, DMD, DNAJB6, DOT1L, DTNB, DYSF, E2F1, E4F1, EDN1, EGFR, EHHADH, EIF2AK3, EIF4E, ELAVL1, ELOVL2, ELOVL5, EPAS1, EPC1, EPO, ERBB2, ERBB3, ERN1, ESR1, ESR2, ESRRA, ETV4, EZH2, F2, FA2H, FAAH, FABP1, FANCD2, FASN, FBXW7, FDFT1, FDX2, FDXR, FECH, FGF10, FGF19, FGF21, FGF7, FHIT, FLCN, FLI1, FLT1, FMO3, FMR1, FN1, FOLR1, FOS, FOXA2, FOXA3, FOXO1, FOXO4, FST, FTMT, G6PC1, GADD45GIP1, GAL3ST1, GALNT6, GAST, GATA6, GCG, GCK, GH1, GIMAP1-GIMAP5, GJB6, GLI2, GLIPR2, GLS, GLUL, GNA12, GNA14, GNA15, GNAQ, GNG13, GNMT, GNPTAB, GPAM, GPD1, GPI, GPX1, GRM5, GUSB, H1-2, H1-6, H2AX, H2AZ1, HCAR1, HDAC5, HFE, HIF1A, HINT1, HIPK2, HK2, HMGN1, HNF1A, HNF1B, HNF4A, HOXA10, HOXA3, HRAS, HSD11B1, HSD17B4, HSF1, HSF2, HSP90B1, HSPA5, HSPBP1, HTT, ICMT, IDH1, IFI30, IFIH1, IFNG, IFRD1, IGF1R, IL10RA, IL15, IL17A, IL1A, IL1B, IL2, IL22, IL3, IL33, IL4, IL5, INS, INSIG1, INSIG2, INSR, IPMK, IREB2, IRF2, IRF4, ITGA3, ITPR3, JUNB, KCNJ11, KDM5A, KDM8, KITLG, KLF15, KLF3, KRAS, LAMTOR1, LARP1, LASP1, LCAT, LDLR, LEP, LEPR, LETM1, LGALS3, LGR4, LGR5, LHX1, LIF, LIMS1, LIMS2, LIPC, LIPE, LMNB1, LMX1A, LMX1B, LONP1, LPIN1, LRPPRC, MACROH2A1, MAFG, MAFK, MALSU1, MAP2K7, MAP4K4, MAPK14, MAPT, MAT1A, MBD2, MBTPS1, MCU, MDM4, MED1, MED13, MED30, MEDAG, MEF2C, MFSD2A, MKNK1, MLX, MLXIPL, MMP12, MPZ, MRPL12, MRPL14, MRTFA, MRTFB, MSTN, MTOR, MTTP, MUC1, MUC4, MXD1, MYC, MYCBP, MYCN, NCOA1, NCOA2, NCOR1, NDUFAB1, NEIL2, NET1, NEUROG1, NF1, NFE2L1, NFE2L2, NFIA, NFKBIA, NFYA, NFYB, NLN, NME3, NOS2, NPC1, NPPB, NR0B2, NR1D1, NR1H2, NR1H3, NR1H4, NR1I2, NR1I3, NR2C2, NR2F1, NR3C1, NR4A1, NR4A3, NR5A2, NRAS, NRF1, NRG1, NRG4, NRIP1, NSUN3, NUBPL, OBP2B, OBSCN, OGA, OGT, OMA1, ONECUT1, OSBPL8, OSM, P4HB, PALLD, PAPOLA, PAX6, PCK1, PCYT2, PDCD10, PDE6B, PDE8A, PDIA6, PDLIM1, PDX1, PDZK1, PDZK1IP1, PEBP1, PEMT, PEX5L, PGK1, PGR, PIAS3, PIK3R1, PITX2, PKD1, PKIA, PKM, PLA2G4A, PLA2R1, PLAGL1, PLAGL2, PLAU, PLAUR, PLG, PLIN1, PLIN5, PLN, PLPP3, PML, PNKP, PNN, PNPLA2, POLG, POR, POU2F1, PPARA, PPARD, PPARG, PPARGC1A, PPARGC1B, PPP1R13L, PPP3CA, PRKAA1, PRKAA2, PRKAG3, PRKCB, PRKN, PRL, PRMT8, PSEN1, PSEN2, PSMB5, PSME3, PTEN, PTH, PTP4A2, PTP4A3, PTPN23, RAB1B, RAC2, RARB, RASSF5, RB1, RBM5, RBPJL, RGCC, RGL2, RHOA, RHOJ, RICTOR, RIPK2, RNF139, RNF43, RORA, RORC, RPTOR, RRP1B, RTN4, RUNX1, RUVBL1, RXRA, RXRG, RYR1, S100A8, S100A9, S100P, SAMM50, SAP18, SAT1, SCAP, SCD, SCP2, SCT, SENP1, SEPTIN5, SERPINA1, SERTAD2, SET, SF1, SFN, SGPP2, SH3TC2, SIRT1, SIRT2, SIRT3, SIRT6, SIX4, SIX5, SLC12A6, SLC13A1, SLC22A1, SLC25A13, SLC25A4, SLC29A1, SLC51A, SLCO1B3, SMARCB1, SMPD1, SMTNL1, SNAI1, SOD1, SOD2, SOX4, SP1, SP3, SPP1, SPTBN1, SRC, SREBF1, SREBF2, SRF, SRPK1, SRSF1, SRSF2, ST6GALNAC1, STAT5B, STK11, STK25, STOX1, SURF1, SYVN1, TAOK2, TAP1, TCF7L2, TCL1A, TCOF1, TEAD1, TFAM, TFAP2A, TFE3, TFEB, TG, TGFB1, THBS4, THOC5, THRB, THRSP, TLR9, TNF, TP53, TP73, TRAP1, TRIB1, TRIM28, TSC2, TSPO, TUBB1, TXNIP, UBD, UCP1, UFL1, UGCG, UPP1, USF1, VEGFA, VEGFB, VGLL4, VHL, WDFY2, WNT1, WT1, XBP1, YAP1, YWHAG, ZBED1, ZBTB20, ZFHX3, ZNF106, ZNF148, ZNF746

Column: Table_4.xlsx-Regulator_Effects-Unnamed_3
Caption: All identified proteins from peroxisomal fractions (**Supplementary Table S4**)  Click here for additional data file
Genes (20): ABCB6, ACOX1, CEBPB, FHIT, HSP90B1, INSR, KDM5A, LEPR, LIPE, MYC, MYCN, NFKBIA, NRF1, PLIN5, PTEN, RB1, RPTOR, SIRT1, SNAI1, TP53

Column: Table_4.xlsx-Analysis_Ready_Molecules-Unnamed_1
Caption: All identified proteins from peroxisomal fractions (**Supplementary Table S4**)  Click here for additional data file
Genes (1932): AADAC, AADAT, AARS2, AASS, ABAT, ABCA6, ABCB10, ABCB11, ABCB6, ABCB7, ABCB8, ABCB9, ABCC6, ABCD1, ABCD2, ABCD3, ABCE1, ABCF1, ABHD11, ABHD12, ABHD14B, ABHD15, ABHD16A, ABHD3, ABHD6, ACAA1, ACAA2, ACACA, ACAD10, ACAD11, ACAD8, ACAD9, ACADL, ACADM, ACADS, ACADSB, ACADVL, ACAT1, ACAT2, ACBD5, ACLY, ACO1, ACO2, ACOT1, ACOT11, ACOT12, ACOT13, ACOT2, ACOT4, ACOT8, ACOT9, ACOX1, ACOX2, ACOX3, ACP2, ACP6, ACSBG2, ACSF2, ACSF3, ACSL1, ACSL3, ACSL4, ACSL5, ACSL6, ACSM1, ACSM3, ACSM5, ACSS2, ACSS3, ACTA1, ACTA2, ACTB, ACTN1, ACTN4, ACTR2, ACTR3, ACY3, ADCK5, ADH1C, ADH5, ADHFE1, ADK, ADPGK, AFG1L, AFG2A, AFG3L2, AGA, AGK, AGMAT, AGMO, AGPAT2, AGPAT3, AGPS, AGXT, AGXT2, AHCY, AHCYL1, AHSG, AIFM1, AK2, AK3, AK4, AKAP1, AKR1A1, AKR1C4, AKR1D1, AKR1E2, AKR7A2, ALAD, ALB, ALCAM, ALDH1A1, ALDH1B1, ALDH1L1, ALDH2, ALDH3A2, ALDH4A1, ALDH5A1, ALDH6A1, ALDH7A1, ALDH8A1, ALDH9A1, ALDOA, ALDOB, ALG2, ALG5, AMACR, AMBP, AMDHD1, AMFR, AMT, AMY2A, AMY2B, ANKFY1, ANO10, ANPEP, ANXA11, ANXA2, ANXA3, ANXA4, ANXA5, ANXA6, ANXA7, AP1B1, AP2A1, AP2A2, AP2M1, AP3B1, APMAP, APOA1, APOA2, APOB, APOE, APOH, APOM, APOO, APOOL, AQP1, AQP8, AQP9, ARF1, ARF4, ARF5, ARF6, ARG1, ARHGDIA, ARL1, ARL6IP1, ARL6IP5, ARL8A, ARL8B, ARMC1, ARMC10, ARPC1A, ARPC1B, ARPC2, ARPC3, ARPC4, ARPC5, ARPC5L, ARSA, ARSB, ARSK, AS3MT, ASAH1, ASAH2, ASGR1, ASGR2, ASL, ASPDH, ASPH, ASS1, ATAD1, ATAD3A, ATL2, ATL3, ATP11C, ATP13A1, ATP1A1, ATP1A2, ATP1B1, ATP1B3, ATP2A1, ATP2A2, ATP5F1A, ATP5F1B, ATP5F1C, ATP5F1D, ATP5MC2, ATP5MF, ATP5MG, ATP5MJ, ATP5MK, ATP5PB, ATP5PD, ATP5PF, ATP5PO, ATP6V0C, ATP6V0D1, ATP6V1A, ATP6V1C1, ATP6V1E1, ATPAF1, ATPAF2, AUH, AZGP1, B2M, BAAT, BAG4, BAK1, BANF1, BBOX1, BCAP29, BCAP31, BCHE, BCKDHA, BCKDHB, BCKDK, BCL2L1, BCL2L13, BCLAF1, BCS1L, BDH1, BDH2, BET1, BGN, BHMT, BKGD, BLVRB, BNIP1, BNIP3, BNIP3L, BPHL, BPIFA3, BPNT1, BRI3BP, BSG, BTD, BZW1, C19orf12, C1QB, C1QBP, C1RL, C2CD2, C2CD2L, C2orf72, C3, C6orf89, C8A, C8G, C8orf82, C9, CA14, CA3, CA5A, CAB39, CAD, CALR, CALU, CAND1, CANX, CAP1, CAPN2, CAPNS1, CAPZA2, CAPZB, CASK, CAT, CBR1, CBR4, CCDC127, CCDC47, CCDC51, CCNY, CCS, CCT2, CCT3, CCT4, CCT5, CCT6A, CCT7, CCT8, CD1D, CD36, CD47, CD81, CD82, CDC34, CDC42BPB, CDC50A, CDH2, CDIPT, CDK5RAP3, CDS2, CEL, CELA1, CELA2A, CELA3B, CELSR3, CENPE, CEP290, CEPT1, CERS2, CES1, CES3, CFB, CFH, CFI, CFL1, CFL2, CHCHD1, CHCHD2, CHCHD3, CHDH, CHIA, CHP1, CISD1, CISD2, CISD3, CIT, CKM, CKMT2, CLCC1, CLDN3, CLIC4, CLN5, CLPB, CLPP, CLPTM1, CLPX, CLTC, CLU, CLYBL, CMBL, CMPK1, CMTM6, CNN3, CNP, CNPY2, CNPY3, CNTN2, COA3, COA7, COASY, COBLL1, COL6A1, COL6A2, COLGALT1, COMT, COMTD1, COPA, COPB1, COPB2, COPG2, COPZ1, COQ3, COQ4, COQ5, COQ6, COQ7, COQ8A, COQ9, CORO1B, COX15, COX20, COX4I1, COX5A, COX6A1, COX6B1, COX7A2, COX7A2L, COX7B, COXFA4, CP, CPA1, CPNE3, CPOX, CPQ, CPS1, CPT1A, CPT2, CR1L, CRAT, CREG1, CRELD1, CRELD2, CRKL, CROT, CRP, CRYGN, CRYZ, CS, CSAD, CSNK1A1, CSTB, CTBS, CTH, CTNNA1, CTNNA2, CTNNB1, CTNND1, CTRB2, CTSA, CTSB, CTSC, CTSD, CTSF, CTSH, CTSO, CTSS, CTSV, CTSZ, CTTN, CWC22, CXADR, CYB5A, CYB5B, CYB5R1, CYBC1, CYC1, CYCS, CYFIP1, CYP17A1, CYP1A2, CYP20A1, CYP27A1, CYP2B6, CYP2C18, CYP2C8, CYP2E1, CYP2F1, CYP2S1, CYP2W1, CYP39A1, CYP3A5, CYP3A7, CYP4A11, CYP4A22, CYP4F12, CYP4F2, CYP4V2, CYP51A1, CYP7A1, CYP7B1, CYP8B1, DAB2IP, DAD1, DAP3, DARS1, DARS2, DBI, DBT, DCAF11, DCAF8, DCAKD, DCN, DDAH1, DDB1, DDO, DDOST, DDRGK1, DDT, DDX1, DDX25, DDX3X, DDX3Y, DECR1, DECR2, DEPTOR, DERL1, DERL2, DGLUCY, DGUOK, DHCR24, DHCR7, DHDH, DHODH, DHRS1, DHRS4, DHRS7, DHRS7B, DHTKD1, DIO1, DLAT, DLD, DLG1, DLST, DMAC1, DMAC2L, DMD, DMGDH, DNAJA1, DNAJA2, DNAJA3, DNAJB11, DNAJB12, DNAJC1, DNAJC11, DNAJC19, DNAJC3, DNAJC5, DNASE2, DNM1L, DNM2, DPAGT1, DPM1, DPM3, DPP4, DPP7, DPYD, DPYS, DPYSL2, DRC3, DSG2, DSTN, DTYMK, DUSP3, DYNLL2, EARS2, EBP, EBPL, ECH1, ECHDC1, ECHDC2, ECHDC3, ECHS1, ECI1, ECI2, ECSIT, EEF1A1, EEF1D, EEF1G, EEF2, EFHD2, EFR3A, EGFR, EHD1, EHD3, EHHADH, EIF3A, EIF3E, EIF3F, EIF4A1, EIF4A2, EIF4E, EIF4G1, EIF5, EIF5A, EIF5B, ELMOD2, ELOVL1, ELOVL2, ELOVL5, EMC1, EMC10, EMC2, EMC3, EMC4, EMC7, EMC8, ENDOG, ENO1, ENO3, ENPEP, ENPP1, ENPP4, ENTPD5, EPB41, EPB41L5, EPDR1, EPHB6, EPHX1, EPHX2, EPS8L2, EPX, ERAP1, ERG28, ERGIC1, ERLIN2, ERMP1, ERO1A, ERO1B, ERP29, ERP44, ESD, ESRRB, ETF1, ETFA, ETFB, ETFDH, ETFRF1, ETHE1, ETNPPL, F2, FAABTP, FAAH, FABP1, FABP2, FABP5, FADS1, FADS2, FADS6, FAF2, FAH, FAHD1, FAHD2B, FAM162A, FAM234A, FARP1, FARP2, FARS2, FASN, FASTKD4, FBP1, FBXO16, FDFT1, FDPS, FDX1, FDX2, FDXR, FECH, FERMT2, FETUB, FGA, FGB, FGG, FGGY, FH, FHIT, FIS1, FKBP2, FKBP8, FLAD1, FLNB, FLOT1, FLOT2, FMO1, FMO2, FMO3, FMO4, FMO5, FN1, FNDC3A, FRRS1, FTCD, FTH1, FTL, FUCA1, FUNDC1, FUNDC2, FXN, FXYD1, G6PC1, G6PD, GAA, GADD45GIP1, GAK, GALC, GALK1, GALM, GALNS, GANAB, GAPDH, GAS2, GATM, GBA1, GC, GCAT, GCDH, GCH1, GCHFR, GCLM, GCSH, GDI1, GDI2, GFER, GFM1, GFM2, GGCX, GGH, GHITM, GJB1, GLA, GLB1, GLB1L, GLDC, GLMP, GLO1, GLOD4, GLRX5, GLS, GLS2, GLTPD2, GLUD1, GLUL, GLYAT, GLYCTK, GM2A, GNA11, GNA13, GNAI2, GNAI3, GNAO1, GNAS, GNB1, GNB2, GNG12, GNG5, GNMT, GNPAT, GNS, GOT1, GOT2, GPAM, GPD1, GPD1L, GPD2, GPI, GPLD1, GPRIN3, GPT, GPT2, GPX1, GPX3, GPX4, GRB2, GRHPR, GRN, GRPEL1, GRSF1, GSR, GSTA3, GSTA5, GSTK1, GSTM5, GSTP1, GSTZ1, GUF1, GUSB, GYS2, H1-0, H2AC20, H6PD, HAAO, HACD2, HACD3, HACL1, HACL2, HADH, HADHA, HADHB, HAGH, HAL, HAO1, HAO2, HARS2, HAX1, HCCS, HDHD2, HDHD3, HDHD5, HDLBP, HEBP1, HEXA, HEXB, HGD, HGSNAT, HIBADH, HIBCH, HIGD1A, HIGD2A, HINT1, HINT2, HLA-A, HLTF, HM13, HMBS, HMGCL, HMGCS2, HMOX2, HNRNPF, HNRNPK, HOGA1, HP, HPD, HPN, HPSE, HPX, HRAS, HSD11B1, HSD17B10, HSD17B11, HSD17B12, HSD17B13, HSD17B2, HSD17B4, HSD17B6, HSD17B7, HSD17B8, HSD3B1, HSD3B7, HSP90AA1, HSP90AB1, HSP90B1, HSPA13, HSPA1L, HSPA2, HSPA4, HSPA5, HSPA8, HSPA9, HSPD1, HSPE1, HTATIP2, HTRA2, HYAL1, HYOU1, IAH1, IARS2, IBA57, IDE, IDH1, IDH2, IDH3A, IDH3G, IDI1, IDS, IDUA, IER3IP1, IFI30, IFITM3, IL4I1, ILK, IMMT, INF2, INMT, INSR, IQCF5, IQGAP1, IQGAP2, ISCU, ISG15, ISOC1, ISOC2, ITGA1, ITGAV, ITGB1, ITIH2, ITIH4, IVD, IYD, JAGN1, JUP, KANSL3, KARS1, KCNIP3, KCNMA1, KDELR2, KHK, KIF13A, KMO, KNG1, KPNA4, KPNB1, KRT1, KRT13, KRT17, KRT18, KRT5, KRT6B, KRT72, KRT73, KRT76, KRT79, KRT8, KYAT3, KYNU, L2HGDH, LACTB, LACTB2, LAMC3, LAMP1, LAMP2, LAP3, LARS2, LASP1, LCP1, LDAH, LDHA, LDHD, LEO1, LETM1, LETMD1, LGALS3BP, LGALS9B, LGMN, LIMA1, LIN7C, LIPA, LIPT1, LMAN1, LMAN2, LMF1, LMF2, LONP1, LONP2, LPCAT3, LPGAT1, LPP, LRPAP1, LRPPRC, LRRC59, LSR, LSS, LYN, LYPLA1, LYPLA2, LYPLAL1, LYRM4, LYZ, MACROD1, MAGT1, MAIP1, MAN2A1, MAN2B1, MAN2B2, MANBA, MANF, MAOA, MAOB, MAP2K2, MARCHF5, MAT1A, MAVS, MBD2, MBL2, MBLAC2, MBOAT7, MCAT, MCCC1, MCCC2, MCEE, MCU, MDH1, MDH2, MDP1, ME1, MECR, MESD, METTL26, METTL8, MFN1, MFN2, MFSD1, MGLL, MGST1, MGST3, MIA3, MICOS10, MICOS13, MICU1, MIF, MIGA2, MIMS1, MIMS2, MINPP1, MIPEP, MIX23, MLEC, MLYCD, MMAA, MMAB, MMGT1, MMUT, MNMIP1, MOGS, MOSPD2, MPC1, MPC2, MPDU1, MPO, MPST, MPV17, MPV17L, MRM2, MRPL1, MRPL10, MRPL11, MRPL12, MRPL13, MRPL14, MRPL15, MRPL16, MRPL17, MRPL18, MRPL19, MRPL2, MRPL21, MRPL22, MRPL23, MRPL24, MRPL28, MRPL3, MRPL37, MRPL38, MRPL39, MRPL4, MRPL40, MRPL41, MRPL43, MRPL44, MRPL45, MRPL46, MRPL47, MRPL48, MRPL49, MRPL53, MRPL54, MRPL55, MRPL58, MRPL9, MRPS10, MRPS11, MRPS14, MRPS15, MRPS16, MRPS17, MRPS18A, MRPS18B, MRPS2, MRPS21, MRPS22, MRPS23, MRPS25, MRPS26, MRPS27, MRPS28, MRPS30, MRPS31, MRPS33, MRPS34, MRPS35, MRPS5, MRPS6, MRPS7, MRPS9, MRRF, MSMO1, MSN, MSRA, MSRB2, MT-CO1, MT-CO2, MT-CO3, MT-CYB, MT-ND1, MT-ND2, MT-ND3, MT-ND4, MT-ND5, MTARC1, MTARC2, MTCH1, MTCH2, MTDH, MTFP1, MTHFD1, MTHFS, MTIF2, MTIF3, MTRR, MTSS1, MTTP, MTX1, MTX2, MUL1, MVP, MYDGF, MYH14, MYH4, MYH8, MYH9, MYL1, MYL11, MYL12A, MYL6, MYO16, MYO1B, MYO1C, MYO3B, NAAA, NADK2, NAGA, NAGS, NAPA, NAPRT, NAPSA, NARS2, NAT8, NAXD, NAXE, NCEH1, NCKAP1, NCLN, NCOA1, NCSTN, NDRG1, NDRG2, NDUFA1, NDUFA10, NDUFA11, NDUFA12, NDUFA13, NDUFA2, NDUFA3, NDUFA5, NDUFA6, NDUFA7, NDUFA8, NDUFA9, NDUFAB1, NDUFAF1, NDUFAF2, NDUFAF3, NDUFAF4, NDUFAF6, NDUFAF7, NDUFB10, NDUFB11, NDUFB2, NDUFB3, NDUFB4, NDUFB5, NDUFB6, NDUFB7, NDUFB8, NDUFB9, NDUFC2, NDUFS1, NDUFS2, NDUFS3, NDUFS4, NDUFS6, NDUFS7, NDUFS8, NDUFV1, NDUFV2, NDUFV3, NEU1, NFS1, NFU1, NHERF1, NHLRC3, NINJ1, NIPSNAP1, NIPSNAP2, NIPSNAP3A, NIT1, NIT2, NLN, NLRX1, NME2, NPC1, NPC2, NPHP4, NSDHL, NSF, NT5C3A, NT5E, NUAK2, NUBPL, NUCB1, NUCLEOLIN, NUDT12, NUDT19, NUDT21, NUDT7, NUDT8, NUFIP1, NUS1, NUTF2, OAT, OCIAD1, OCIAD2, ODR4, OGDH, OLA1, OPA1, OPA3, OPLAH, ORMDL2, OS9, OSTC, OSTF1, OTC, OXA1L, OXNAD1, OXSM, P2RX4, P4HB, PA2G4, PABPC1, PACSIN2, PACSIN3, PAFAH1B1, PAFAH2, PAH, PAICS, PAM16, PAOX, PAPSS2, PAQR9, PARK7, PARL, PARVA, PBLD, PC, PCBD1, PCBD2, PCBP1, PCBP2, PCCA, PCCB, PCK1, PCYOX1, PCYT1A, PCYT2, PDCD6, PDCD6IP, PDHA1, PDHB, PDHX, PDIA3, PDIA4, PDIA5, PDIA6, PDK1, PDK2, PDLIM1, PDLIM5, PDXK, PDZK1, PEBP1, PECR, PEF1, PEMT, PEX1, PEX10, PEX11A, PEX11B, PEX11G, PEX12, PEX13, PEX14, PEX16, PEX19, PEX2, PEX26, PEX3, PEX5, PEX6, PEX7, PF4, PFN1, PGAM1, PGAM5, PGGHG, PGK1, PGLS, PGM1, PGM5, PGRMC1, PGRMC2, PHB1, PHB2, PHLDA1, PHYH, PI4K2A, PI4KA, PICALM, PIGR, PIGS, PIPOX, PISD, PITHD1, PITPNA, PITPNB, PITRM1, PKLR, PLA2G12B, PLA2G15, PLBD1, PLBD2, PLCH1, PLD3, PLD4, PLG, PLIN3, PLPBP, PLS3, PLSCR1, PLXNB2, PM20D1, PMPCA, PMPCB, PMVK, PNKD, PNLIP, PNP, PNPLA8, PNPO, PNPT1, POLDIP2, PON1, PON2, PON3, POR, PPA1, PPA2, PPIA, PPIB, PPID, PPIF, PPM1K, PPOX, PPP1CB, PPP2R1A, PPT1, PPT2, PRCP, PRDX1, PRDX2, PRDX3, PRDX4, PRDX5, PRDX6, PREB, PRELP, PRG2, PRKAG1, PRKCH, PRKCSH, PRODH2, PRORP, PRSS2, PRXL2A, PSAP, PSEN1, PSMA1, PSMA2, PSMA6, PSMA7, PSMB1, PSMB2, PSMC2, PSMC5, PSMD13, PSMD2, PSMD6, PSME1, PSME2, PTCD2, PTCD3, PTGES2, PTGR3, PTPMT1, PTPN6, PTPRS, PTRH2, PTTG1IP, PURA, PXMP2, PXMP4, PYGL, PYROXD2, QDPR, QPRT, QRSL1, RAB10, RAB11A, RAB11B, RAB12, RAB14, RAB18, RAB1A, RAB1B, RAB21, RAB24, RAB2A, RAB32, RAB33B, RAB35, RAB43, RAB4A, RAB5A, RAB5B, RAB5C, RAB6A, RAB7A, RAB8A, RAB8B, RAB9A, RAB9B, RAC1, RACK1, RALA, RALB, RAN, RAP1A, RAP1B, RAP2B, RARS2, RASA4, RBP4, RCN2, RDH10, RDH11, RDH12, RDH13, RDH14, RDX, REEP5, REEP6, RER1, RETSAT, REXO2, RGN, RHOA, RHOB, RHOG, RHOT1, RHOT2, RIDA, RILP, RMDN1, RMDN2, RMDN3, RMND1, RNASET2, RNF2, RNH1, RP2, RPAP3, RPL10, RPL10A, RPL11, RPL12, RPL13, RPL13A, RPL14, RPL15, RPL17, RPL18, RPL18A, RPL19, RPL21, RPL22, RPL23, RPL24, RPL26, RPL27, RPL27A, RPL28, RPL3, RPL30, RPL31, RPL35, RPL35A, RPL37A, RPL38, RPL4, RPL5, RPL6, RPL7, RPL7A, RPL8, RPL9, RPLP0, RPLP2, RPN1, RPN2, RPS10, RPS11, RPS12, RPS13, RPS14, RPS15, RPS15A, RPS16, RPS17, RPS18, RPS19, RPS2, RPS20, RPS23, RPS24, RPS25, RPS26, RPS27L, RPS28, RPS3, RPS4Y1, RPS5, RPS6, RPS7, RPS8, RPS9, RPSA, RPUSD3, RRAS, RRAS2, RSU1, RTN1, RTN3, RTN4, RTN4IP1, RTRAF, SACM1L, SAMM50, SAR1A, SAR1B, SARDH, SARS2, SC5D, SCARB1, SCARB2, SCD, SCLT1, SCO1, SCO2, SCP2, SCPEP1, SCRN3, SCYL2, SDF2, SDF2L1, SDHA, SDHAF1, SDHAF2, SDHB, SDHC, SDHD, SDR39U1, SDS, SEC11A, SEC13, SEC14L2, SEC14L4, SEC16B, SEC22B, SEC23A, SEC24A, SEC31A, SEC31B, SEC61A1, SEC61B, SEC61G, SEC62, SEC63, SEL1L, SELENBP1, SELENOF, SELENOI, SELENOO, SELENOT, SELENOW, SEPHS2, SEPTIN10, SEPTIN11, SEPTIN7, SERHL2, SERPINA1, SERPINA3, SERPINC1, SERPIND1, SERPINF1, SERPINF2, SERPING1, SERPINH1, SET, SFXN1, SFXN2, SFXN3, SFXN5, SGPL1, SGPP1, SHMT1, SHMT2, SHPK, SIAE, SIGMAR1, SIRT3, SIRT5, SKIC8, SKP1, SKP2, SLC10A1, SLC12A7, SLC14A2, SLC16A1, SLC16A2, SLC17A2, SLC1A2, SLC22A1, SLC22A25, SLC25A10, SLC25A11, SLC25A12, SLC25A13, SLC25A15, SLC25A16, SLC25A17, SLC25A20, SLC25A21, SLC25A22, SLC25A23, SLC25A24, SLC25A25, SLC25A3, SLC25A32, SLC25A35, SLC25A4, SLC25A42, SLC25A45, SLC25A46, SLC25A5, SLC25A51, SLC26A1, SLC26A11, SLC27A2, SLC27A4, SLC27A5, SLC29A1, SLC2A2, SLC31A1, SLC33A1, SLC35D1, SLC35E3, SLC37A3, SLC38A3, SLC38A4, SLC39A14, SLC39A7, SLC47A1, SLC4A1, SLC4A4, SLC67A1, SLC6A12, SLC6A13, SLC7A2, SLC8A2, SLC8B1, SLCO1B3, SLCO2B1, SLIRP, SMC1A, SMPD1, SMPD2, SMPDL3A, SNAP23, SNAP29, SNAP47, SND1, SNRPD1, SNTB1, SNTB2, SNX9, SOAT2, SOD1, SOD2, SORD, SPCS1, SPCS2, SPCS3, SPG7, SPNS1, SPR, SPRYD4, SPTAN1, SPTBN1, SQOR, SRD5A1, SRPRA, SRPRB, SRSF1, SRSF2, SRSF3, SRSF6, SRSF7, SSBP1, SSR1, SSR2, SSR3, SSR4, STARD10, STARD5, STAT3, STBD1, STEAP4, STIM1, STK26, STOM, STOML2, STT3A, STT3B, STX17, STX4, STX7, STX8, STXBP3, SUCLA2, SUCLG1, SUCLG2, SUGCT, SUOX, SUPV3L1, SURF1, SURF4, SYNE2, SYNE3, SYNJ2, SYNJ2BP, TACO1, TAGLN2, TALDO1, TANK, TAOK3, TAPBP, TAPT1, TARS1, TARS2, TBCEL, TBL2, TCP1, TDO2, TDRKH, TEAD4, TECR, TEFM, TF, TFAM, TFR2, TGM1, TGM2, THEM4, THRSP, TIMCC, TIMM10B, TIMM13, TIMM17B, TIMM21, TIMM22, TIMM23, TIMM29, TIMM44, TIMM50, TIMM8A, TIMM8B, TIMM9, TIMMDC1, TKFC, TKT, TLCD4, TLN1, TM7SF2, TMBIM6, TMCO1, TMED10, TMED2, TMED4, TMED5, TMED9, TMEM106B, TMEM109, TMEM11, TMEM120A, TMEM126A, TMEM135, TMEM14C, TMEM160, TMEM186, TMEM205, TMEM214, TMEM256, TMEM33, TMEM38B, TMEM43, TMEM97, TMLHE, TMPRSS6, TMT1B, TMX1, TMX2, TMX3, TOMM20, TOMM22, TOMM40, TOMM70, TONSL, TOR1A, TOR1AIP1, TOR1AIP2, TOR1B, TPI1, TPM3, TPMT, TPP1, TPT1, TRA2B, TRABD, TRAM1, TRAP1, TRIM14, TRIM23, TRIM41, TRMT10C, TRMU, TRNT1, TSFM, TSPAN9, TSPO, TST, TTC22, TTC38, TTC39C, TTN, TTPA, TTR, TUBA1C, TUBA4A, TUBB, TUBB2A, TUBB4B, TUFM, TWF1, TXN, TXN2, TXNDC12, TXNDC15, TXNDC16, TXNDC5, TXNRD1, TXNRD2, TXNRD3, TYSND1, UBA1, UBE2D3, UBE2L3, UBE2N, UBXN4, UFL1, UFSP2, UGDH, UGGT1, UGP2, UGT1A1, UGT1A3, UGT1A6, UGT2A2, UGT2A3, UGT2B28, UGT3A1, UQCC2, UQCC4, UQCR10, UQCR11, UQCRB, UQCRC1, UQCRC2, UQCRFS1, UQCRHL, UQCRQ, UROC1, UROD, USP2, USP30, VAMP8, VAPA, VAPB, VARS2, VCL, VCP, VDAC1, VDAC2, VDAC3, VIM, VKORC1, VKORC1L1, VMP1, VNN1, VPS35, VTN, VWA5A, VWA8, WASF2, WBP2, WDR1, XDH, XYLB, YARS2, YBX1, YKT6, YME1L1, YWHAB, YWHAE, YWHAG, YWHAQ, YWHAZ, ZFHX2, ZMPSTE24, ZPR1, ZUP1
